Source: Rummagene, which extracts columns of genes from supplementary tables. Genes are given as human symbols even where the study used another organism, and not in the table's order.

Genes (94): TBC1D16, ZNF615, FGD1, TMEM74B, ATP6V0C, MEI1, TADA2A, SHROOM2, DACT3, ZC3H7B, EPS8L1, LASP1, EPN1, PDXK, ESCO1, FANCA, DNAJC5, MSL3, RASD2, MAP7D2, MEGF8, VMA12, VAT1, MAP1S, SMARCA1, ZNF780B, CCDC157, HIPK4, ZNF528, CRABP1, PNMA8C, RNF24, RAB12, AFF2, CPNE7, TMEM38A, GLA, FKBP1A, MYO15A, CBLN1, LIAT1, DENND6B, ZNF711, TOX3, ZNF335, CBX7, FAM133A, U2AF1, ZNF66, FSD1, FAM110A, FAM117A, RPH3AL, ACACA, TMEM121B, CABIN1, FDX2, ICAM5, MRM1, BAIAP2L2, GPATCH1, SPAG4, NNAT, RTL9, GPI, ZSWIM3, NUP88, NAPG, SEH1L, ZBTB7A, HEATR3, HROB, TMEM97, ZNF667, AURKA, PSMD12, BORCS8, SLC23A2, HPS4, POLR3F, NMT1, RTBDN, VSTM2B, PEG3, SNAP25, SRXN1, C20orf203, SMIM17, AKAIN1, TIMP2, PTGR3, FSCN2, PTPRS, RTL10
Column: elife-70779-fig8-data2.xlsx-Raw_enrichment_results-Unnamed_1907
Caption: of the adjusted p-value of each term. See also Figure 8—source data 1 and **Figure 8—source data 2**  Enrichment results of the genes in the consensus module (colored ‘turquoise’)

Genes (95): RPGRIP1L, PPP2R1A, ZNF780A, PNMA8A, GALR1, ZGLP1, RNMT, NAP1L3, MPND, RRP1B, FOXRED2, STRN4, MN1, VMA12, TMEM184B, TEF, DUSP14, SPATA2L, PPP6R2, GATD3, PCDH19, ZNF181, RMC1, HEATR3, CHRNA5, PRPS2, ZNF430, LASP1NB, ADRA1D, SARM1, CDH22, KAT7, GNAL, DNMT3B, CSTF1, NBR1, ADORA2A, ZNF512B, EIF1AX, ACBD4, RBM12, GPI, TMEM185A, PDE4A, SPIRE2, TOX3, SIRPA, ARSG, RSPO4, SNPH, ZSCAN5B, ARVCF, NCAN, ZNF749, PAK3, SREBF2, VSTM2L, VPS53, MAST1, RPAIN, CLCN4, TADA2A, ZNF28, ALKBH5, PEG3, TMUB2, C19orf12, SCRT2, SIN3B, SPTBN4, UTP14A, RBBP9, SGSH, INSL3, ACACA, TINCR, EPB41L3, TMEM74B, CNFN, CTSA, ARMCX1, PEX26, PPP1R12C, LIAT1, PDPK1, MAGED2, CDS2, ISM1, ZFP28, SYNGR1, CREB3L3, CANT1, ARHGDIA, MTCL1, RNF215
Column: elife-70779-fig8-data2.xlsx-Raw_enrichment_results-Unnamed_1908
Caption: of the adjusted p-value of each term. See also Figure 8—source data 1 and **Figure 8—source data 2**  Enrichment results of the genes in the consensus module (colored ‘turquoise’)

Genes (95): TNFRSF13C, PLXDC1, PRNP, UPB1, NECAB3, TTI1, TRMT6, ATXN7L3, TMEM200C, TP53RK, DUSP14, FAM133A, ZNF519, TTC39C, MAP3K10, PDXK, MAFG, SEC23B, SLC26A11, ARL4D, TANGO2, ITGA3, RALBP1, AIRE, TMEM74B, PHLDB3, SYT5, VPS53, TRPC5, SARM1, MIEF2, CDKN2D, GEMIN4, FANCA, PITPNB, KCNG2, SLC25A14, ZNF714, ZNF470, HEXIM1, ZNF468, ZNF749, SAFB, UNC119, CSTF2, UBXN6, HSFX1, ZNF610, SEC14L4, PDCD2L, CHRNA3, TOX3, HCCS, FDX2, CSDC2, TRAPPC2, FTO, ZSCAN5A, PITPNM3, FAM209B, FAM110A, TADA2A, HAPLN4, FARSA, RPS6KA3, CACNG2, RPGRIP1L, USP51, OCEL1, SSTR2, FXYD7, FKBP1A, ZNF335, MGAT3, TUBA8, KCNN1, TBC1D3L, RBFOX3, ANKRD24, PNMA8B, NOP56, TASP1, VN1R1, DLGAP4, CCNE1, TCF25, SBF1, SAMD10, FKRP, KCNJ4, LTBP4, ARMCX3, C20orf202, ZG16B, MPPE1
Column: elife-70779-fig8-data2.xlsx-Raw_enrichment_results-Unnamed_1909
Caption: of the adjusted p-value of each term. See also Figure 8—source data 1 and **Figure 8—source data 2**  Enrichment results of the genes in the consensus module (colored ‘turquoise’)

Genes (94): SGSM1, SLC32A1, PVALB, ZNF772, BABAM1, GATD3, SLC66A2, DESI1, NUMBL, SLC24A3, DSN1, NDUFAF5, CFAP410, MSL3, SIRPA, UBOX5, SLC23A2, PCDH19, PIGS, SNPH, RSPO4, CALR, LRRN4, NPAS1, PDK2, STK26, SMIM17, GLOD4, GPR179, ZNF575, FTO, MC1R, CARM1, TMEM191B, SLC12A5, ZNF582, RAE1, MAP1LC3A, RPGRIP1L, PPP6R1, KIAA0753, MIEF1, MAST3, RASGRF1, CBX8, SULF2, CALM3, RUNDC3A, HEXIM2, SMIM45, SHD, COG1, VAPA, HSD11B1L, TCEA2, ZNF208, ZNF845, VN1R1, ESCO1, PTPRM, SEMA6B, ENDOV, CACNB1, FLYWCH1, TSHZ3, TBC1D3L, GLRA2, TM6SF2, KREMEN1, TVP23B, DUSP14, DMKN, TTC9B, DUSP3, ZNF30, GEMIN4, AFG3L2, ZNF74, TRMT2B, CNKSR2, HTR2C, ZNF528, CABYR, JOSD1, MYADML2, SLC35E4, BEX5, PDE4A, GNAO1, ACR, UBQLN2, C20orf202, PRRG3, SPIRE2
Column: elife-70779-fig8-data2.xlsx-Raw_enrichment_results-Unnamed_1910
Caption: of the adjusted p-value of each term. See also Figure 8—source data 1 and **Figure 8—source data 2**  Enrichment results of the genes in the consensus module (colored ‘turquoise’)

Genes (94): DGCR6, RMC1, MRM3, MACROD2, SEPTIN3, SUMO3, TIPE1, TBC1D3L, TCF25, ZNF91, TMSB15A, VAPB, RASL10A, PDYN, CDS2, ANKRD27, LOC122526780, FASTKD5, ALDOC, DACT3, ABHD8, FSD1, CDKN2D, EGLN2, FRMPD4, XRCC1, RAB12, CCNP, ZNF521, CBX4, PLCXD1, ANKRD34C, TMEM74B, OPRL1, SNPH, RAB37, NAPG, CEP76, CDH22, SAMD14, GABRQ, YIPF2, CSTF2, LONP1, SPIN3, RBFA, WDR44, OSBP2, FAM171A2, CLTRN, TUBB3, SCARF2, KREMEN2, BBC3, SIRPA, SACK1G, ZNF549, ZNF28, KCNB1, NOTUM, NPTX1, SOCS7, STAC2, ZNF667, CES5A, FTO, MRTFA, BRSK1, NAA20, ZNF331, UNC119, BLCAP, AMFR, ZNF772, GLOD4, FXYD7, PROSER3, GPC3, ZNF835, PPP1R16B, AIRE, CILP2, DNAL4, KLHL34, SSTR3, TMEM35A, GGT7, RAD23A, MEI1, MPP3, SEZ6L, PIK3R2, FMNL1, BMP2
Column: elife-70779-fig8-data2.xlsx-Raw_enrichment_results-Unnamed_1911
Caption: of the adjusted p-value of each term. See also Figure 8—source data 1 and **Figure 8—source data 2**  Enrichment results of the genes in the consensus module (colored ‘turquoise’)

Genes (93): PPP1R9B, AP1S2, TMEM35A, B9D1, ASMTL, MAP3K14, ZNF681, SPATA2, SACK1D, IL11, TIMM8A, GNAO1, RPTOR, SOCS7, UPK1A, EPOP, TIMM29, ASPHD2, CYP2A6, PRPS2, SREBF2, KLHL22, GPRASP1, ZNF416, ZNF468, TIMM22, MC1R, NSDHL, MTCL1, LZTS3, DDA1, ZNF14, NACC1, SLX9, CFAP410, AP1B1, MEIS3, NPTXR, FADS6, TP53RK, TDRD12, DGCR2, SNPH, STK35, SEH1L, TBC1D16, EIF4ENIF1, TMX4, PDE4C, MCHR1, PCSK2, PTPRS, TAF4B, PLD3, PIGS, KIRREL2, MRM3, FBXL20, FKBP1A, RAC3, CES5A, TCF20, ADNP2, PKMYT1, LOC102724594, SMPX, FAAH2, KCNN4, MPND, NNAT, HPRT1, GNAS, FAM222B, NUDT21, PDXP, ZFP28, CARM1, ANKRD29, MPP2, MYADM, ZNF304, STRN4, INSM1, MEIOC, ZCCHC12, GSS, PDYN, DEF8, MLLT1, TMED3, GNAL, TRMT6, MED31
Column: elife-70779-fig8-data2.xlsx-Raw_enrichment_results-Unnamed_1912
Caption: of the adjusted p-value of each term. See also Figure 8—source data 1 and **Figure 8—source data 2**  Enrichment results of the genes in the consensus module (colored ‘turquoise’)

Genes (91): PNMA3, SUMO3, ZNF470, SIRPA, FKRP, RRP7A, RALBP1, GLA, THOC5, SLC8A2, B9D2, RNMT, STK35, RNF112, YIPF2, BCAS4, CBX6, SLC25A23, DDRGK1, CHMP1B, PI4KA, FAAP24, TINCR, SULF2, GTPBP3, DBF4B, XYLT2, ZNF845, ALDOC, SMARCA4, NAPB, FLOT2, TNFRSF13C, TUBB3, BMP2, TOP1, SPTBN4, ZNF93, CLDN6, ZNF726, SSBP4, UBXN6, TTC39C, C2CD4C, PIP4K2B, TMC2, PROSER3, EPOP, CLTCL1, MOSPD1, PISD, BAIAP2, DRP2, HPS4, TIMM22, UBE2S, ZIK1, SYAP1, CRHR1, IER2, AMFR, GCAT, ABR, LRFN3, RBM11, LSM12, GNAO1, PRKCG, DUS1L, VSTM2L, ZXDB, GPRASP2, C17orf100, ASMT, KCTD2, MINAR1, EDN3, SLC25A17, OGFOD1, PGRMC1, POLR3F, MMP24OS, KCTD1, ADARB1, SGSH, MBTPS2, NEUROD2, ZNF749, LYPD5, GLRA2, PLCB1
Column: elife-70779-fig8-data2.xlsx-Raw_enrichment_results-Unnamed_1913
Caption: of the adjusted p-value of each term. See also Figure 8—source data 1 and **Figure 8—source data 2**  Enrichment results of the genes in the consensus module (colored ‘turquoise’)

Genes (90): PNMA6A, ARNT2, RTL8C, GPRASP3, PVALEF, PTCHD1, DBNDD1, UNC13A, PAK5, LSM14B, SEPTIN5, GLA, CACNG7, ZNF45, ZNF682, PIP4K2B, G6PC3, ELL, ZNF519, SLC47A1, BICDL2, FAM222B, PTPRA, ADAM11, ST13, SPC24, CRK, NUP93, SLX9, SEPTIN3, ARMC7, AMFR, SHC2, PGAP3, NOP56, ZNF772, CRB3, ZNF530, CABYR, PTPRT, MMP24, LTBP4, SNAP29, ARHGEF9, NUDT21, ANKRD54, BCAS4, MYADM, SAFB, SEMA6B, SYNE4, FASN, TTI1, KPTN, STK35, NPHS1, NRIP1, TIMM29, CBX7, DHRS13, VAPA, DNAAF9, SPPL2C, CACNA1A, CDH2, ZNF628, ASGR1, NKRF, PCBP3, DEF8, GPATCH1, RBBP9, LASP1, SLC26A11, VSTM2B, ARHGAP35, ADNP, SYNDIG1, MN1, ATP1A3, LAMP5, ARSL, MPPE1, EPN3, RBBP7, PACSIN2, ZNF835, PRR14L, NIPSNAP1, ARMCX1
Column: elife-70779-fig8-data2.xlsx-Raw_enrichment_results-Unnamed_1914
Caption: of the adjusted p-value of each term. See also Figure 8—source data 1 and **Figure 8—source data 2**  Enrichment results of the genes in the consensus module (colored ‘turquoise’)

Genes (90): ZNF134, APMAP, COL6A1, SEZ6, TIPE1, SLC32A1, KIRREL2, MADCAM1, GRIK5, ARSF, FLOT2, PRKCG, ZNF521, TTLL1, SS18L1, ESCO1, CACNA1G, SMARCA4, L3MBTL2, AMER1, CEMIP, WDR88, ZNF551, HDAC5, SLC43A2, CABP7, FSCN2, NAPG, ZNF213, DOC2B, TUBB4A, REX1BD, PITPNB, PEG3, B4GALT6, CSNK1D, ARMCX3, DLG4, RAB3D, BTBD3, PSMD3, UBOX5, PRKACA, LASP1NB, MOCS3, AKAP10, AFG3L2, TCF20, DEPDC5, SEPTIN6, EGLN2, UQCC1, OGFOD1, P2RX6, HSD11B1L, ZNF626, NPAS1, ADNP, JPT1, LASP1, USP25, ARVCF, PAK5, NUDT21, C19orf12, NAPA, SYNGR1, EFTUD2, REPS2, PTPRA, SEC23B, ZNF222, ADARB1, TMC2, PNMA6F, ZNF416, ZCCHC18, SRSF6, ALKBH6, ATRN, CCDC106, ARL2BP, CACNG8, NOP56, ENDOV, MAP1S, MAPT, SMIM10L2B, ACOT9, EIF3L
Column: elife-70779-fig8-data2.xlsx-Raw_enrichment_results-Unnamed_1915
Caption: of the adjusted p-value of each term. See also Figure 8—source data 1 and **Figure 8—source data 2**  Enrichment results of the genes in the consensus module (colored ‘turquoise’)

Genes (91): ADISSP, ARMCX2, GNRH2, GGA3, TMEM191C, LRP3, UPF3B, ZNF66, CLIP3, MGAT3, OGFOD1, ATP2B3, NHS, PCBP3, EPN1, GNAL, GAREM1, EIF2S3, CACNG7, SNAP25, STS, GIT1, ACTR5, RANGAP1, SMIM10L2A, PTPRA, ASB12, ZNF551, PLXDC1, SLC24A3, ISM1, ACBD4, ZNF154, YBX2, DHRS13, ZNF223, ARHGDIA, USP22, YWHAH, LRFN3, ENTPD6, RILP, RRP7A, RNF215, CEP76, HROB, CACNB1, ZNF574, TINCR, TOX2, HRH3, NUP93, ZIK1, TANGO2, XBP1, LRRC37A, OR1F1, MSL1, MBOAT7, FOXK2, SPAG4, FTCD, BBC3, RPH3AL, KCNG1, NPTX1, HCN2, CX3CL1, TMEM59L, FASTKD5, TLNRD1, SPC24, MOCS3, PWWP3B, SLC35D4, CYP2A7, TNFSF9, TAF4B, ZNF304, MCAT, APP, INSL3, LONP1, CCNE1, PLPPR2, NOP56, ZNF541, CA10, DBNDD1, SLC16A8, ADGRL1
Column: elife-70779-fig8-data2.xlsx-Raw_enrichment_results-Unnamed_1916
Caption: of the adjusted p-value of each term. See also Figure 8—source data 1 and **Figure 8—source data 2**  Enrichment results of the genes in the consensus module (colored ‘turquoise’)

Genes (88): ZNF235, CABLES2, ZSWIM9, ASXL3, KCNJ4, MAFG, SLC1A6, SAFB, TOM1L1, MAST3, KCTD1, LILRB5, TBC1D8B, KLHL26, DEDD2, NUP93, CACNB1, CDC25B, LARGE1, NEURL4, CIAPIN1, STAC2, ZNF382, SYNE4, CORO6, MIEF1, ZNF530, LIAT1, KREMEN1, LRRC37A2, ATP9A, GDAP1L1, STARD5, KCNG1, PDK3, ADAMTS5, SEZ6, ZC4H2, PTPRA, B9D2, RHOXF1, RPA1, SLC9A6, ZSCAN5B, ZNF263, UBOX5, MLLT1, MEIS3, SEC14L4, SHROOM2, RMC1, PYGB, SEH1L, CHMP1B, GPI, ASB16, RBM12, ARL2BP, CCDC188, TTLL12, SACK1D, RPTOR, ZNF749, RAPGEFL1, DOC2B, TTLL1, ELAVL3, ISM1, KCNJ12, PNCK, HEXIM1, EVPL, TSHZ3, CACNG8, ZNF430, ZC3H7B, MCOLN1, ZNF671, DDRGK1, AVP, RAI2, POLRMT, RAB3D, TASP1, SPATC1L, RAB40B, NAA20, UBE2L3
Column: elife-70779-fig8-data2.xlsx-Raw_enrichment_results-Unnamed_1917
Caption: of the adjusted p-value of each term. See also Figure 8—source data 1 and **Figure 8—source data 2**  Enrichment results of the genes in the consensus module (colored ‘turquoise’)

Genes (87): BEX5, WIPF2, MEX3B, CX3CL1, AKAP8, ALKBH6, SEC14L6, ADSL, TMEM255A, RTN4RL1, ANKRD27, VPS53, ARL2BP, HEMK2, MBOAT7, FRMPD4, KPTN, GIT1, ZSCAN5A, CAMSAP3, AR, FASTKD5, NDUFAF5, ZNF814, SCML2, ZNF653, FGF22, NOTUM, HSD11B1L, TMEM143, LENG9, CYP24A1, MPPE1, POLR2C, SLC6A4, RASL10A, TOP1, TEF, ZNF567, FBXL20, CRTC1, TMUB2, NANP, MPPED1, COX11, LZTS3, RNMT, AP5S1, MCAT, PSPN, TOM1, SERINC3, DNAAF9, GID8, ANKRD29, ZNF714, PRPS1, TIGD7, HEXIM2, TNK1, NOL4, BAIAP2, ARL17A, YPEL1, GALR2, TBCD, PDCD2L, DNAL4, DLGAP4, GRIK5, PIK3R2, LIAT1, ZFP64, STAC2, ZNF134, TAB3, PDZD4, NOS2, PCNT, PLPPR2, ZNF526, RTN4R, CDH2, ZNF229, FGF13, CFAP61, ZNF772
Column: elife-70779-fig8-data2.xlsx-Raw_enrichment_results-Unnamed_1918
Caption: of the adjusted p-value of each term. See also Figure 8—source data 1 and **Figure 8—source data 2**  Enrichment results of the genes in the consensus module (colored ‘turquoise’)

Genes (87): HOMER3, ZNF875, MAPK1, LONP1, PJA1, NLRP2, PALM, NPTXR, NDRG3, ECSIT, SLC35E4, C1GALT1C1, DOK5, RNF157, NF1, CORO6, LENG9, DOK4, ZSCAN1, AP1B1, TTLL12, GRIN2D, EFL1, RAB3A, ELAVL3, FSCN2, ZNF541, ZNF667, LZTS3, ZNF493, CSDC2, RAC3, PTPRT, CDC6, ZNF519, NSF, DDRGK1, SLC25A17, SULT4A1, IL17RA, SLC25A41, MACROD2, CLEC4G, B4GALT6, RASD2, GEMIN4, CIAPIN1, FMNL1, INSM1, MAPRE2, XKR7, ZNF574, GRIK1, TDRD12, OR2C1, SAMM50, ZNF549, TTC39C, WIZ, ZNF180, KCNQ2, GSK3A, CDKL5, ATRN, AFG3L2, HLF, RNF24, QTGAL, L1CAM, VPS53, ZNF74, LANCL3, NEUROD2, CLIP3, TMSB15A, TRAPPC2, NLK, PKIG, ATXN7L3, ZNF181, TSC22D3, LDOC1, DPH1, ZNF671, CX3CL1, NLGN2, FBXL20
Column: elife-70779-fig8-data2.xlsx-Raw_enrichment_results-Unnamed_1919
Caption: of the adjusted p-value of each term. See also Figure 8—source data 1 and **Figure 8—source data 2**  Enrichment results of the genes in the consensus module (colored ‘turquoise’)

Genes (88): ZNF529, ZNF208, ZSWIM9, ADISSP, ADCYAP1, DSN1, ZNF814, PDE4C, KIF3B, L3MBTL1, GP6, NAPB, GAREM1, CIAPIN1, DNAAF9, CBLN4, CBX6, WNT3, ZNF174, PCSK2, MISP, DEDD2, MAGEC3, ZNF416, ARHGDIA, ZSCAN18, CABYR, ZNF30, SUGP2, KATNB1, CPEB1, KRT23, GEMIN4, ADRA1D, PRPSAP1, DESI1, ESCO1, DDRGK1, FAAP24, SGSM2, PGAP3, TMEM121B, POLR2C, DNASE1L1, FOXRED2, CYTH2, TMEM97, MLLT1, GPRASP1, PPM1F, LRRC37B, GRIA3, SLC6A4, MAP3K14, ZNF441, ZNF653, RUNDC3A, PDHA1, SHISAL1, GLOD4, ACSL4, ZFP28, INO80C, MMD, SLC35G6, ST13, MPPED1, AP1S2, NLRP2, OSBP2, DUS1L, PVR, AP1M1, EEF1A2, KCNK15, XK, SCARF2, SLC25A23, TIAM1, PNPLA3, NALF2, PRR36, NEUROD2, PPEF1, ZNF569, NEFH, CEP76, CIC
Column: elife-70779-fig8-data2.xlsx-Raw_enrichment_results-Unnamed_1920
Caption: of the adjusted p-value of each term. See also Figure 8—source data 1 and **Figure 8—source data 2**  Enrichment results of the genes in the consensus module (colored ‘turquoise’)

Genes (89): SAMM50, NPEPPS, DNAAF9, CDC25B, ZNF382, RDH13, PLPPR3, PRNP, ZNF280B, FAM171A2, ZNF878, DOK4, ZNF597, GPRASP2, POLR2C, SULT4A1, RTL6, SREBF2, SEH1L, KRT17, ZSCAN1, KCTD17, TTPAL, RMC1, SYAP1, CBX7, SH3KBP1, SMIM17, PAFAH1B3, TRPC5, ZNF521, NOG, ZIK1, ASXL3, ATP6AP1, PEX26, RIMS4, GSK3A, POLR2A, CRHR1, MAFG, LPIN2, TSPAN7, GPATCH1, KLHL22, ZNF570, FXYD7, RHOT1, ECSIT, USB1, GLOD4, PSPN, ZNF329, MRM3, C20orf203, TGFBR3L, PDHA1, SLC39A6, ZNF91, GP6, UBE2O, THOC5, L3MBTL2, PGAP3, FAM209B, ZMYM3, SYNDIG1, FASN, LMTK3, TMEM143, ARMC6, VMA12, SSBP4, PSMD3, HUNK, AURKA, MNT, AFF2, DNAJC5, XIAP, BFSP1, TOMM40, SRC, INPP5J, ATRN, AP3B2, NF1, EPS15L1, CRB3
Column: elife-70779-fig8-data2.xlsx-Raw_enrichment_results-Unnamed_1921
Caption: of the adjusted p-value of each term. See also Figure 8—source data 1 and **Figure 8—source data 2**  Enrichment results of the genes in the consensus module (colored ‘turquoise’)

Genes (92): AP5S1, RNMT, SPPL2C, KPNB1, BEX1, MEIOC, ZNF567, TIMM22, SYNGR1, SH3KBP1, RBBP7, CYGB, ZNF681, PI4KA, ZNF540, NOL4, PPP1R12C, MSL1, ZNF512B, RAE1, NIPSNAP1, YWHAB, CSTF1, RDH13, SARM1, NOTUM, DGKE, SULT2B1, SENP3, SLC23A2, RSPH14, ATRN, MMP15, CIC, SSTR3, ADISSP, MRM3, SYNGR4, TAF4B, GEMIN7, DCAF12L2, PARVB, ANKRD29, SLC35E1, SNAPC2, ZNF69, SLC25A23, ZC3H7B, ELL, ATP6AP2, LRRC37B, HOMER2, WDR88, ZSCAN18, TUBB4A, TUBA8, DOK4, ZNF544, HAP1, PSMD3, DRG1, MIS18A, RHBDL3, NUP50, DNMT3B, GPRASP3, SLC25A42, APMAP, HTR2C, AZU1, GDI1, ZNF563, POLR3F, DMKN, MOCOS, CDC25B, ZNF530, BLCAP, SEPTIN3, CSNK1D, IFT38, MAP7D2, KATNB1, RBBP9, AKAIN1, IDS, RAP1GAP2, PNPLA5, ZNF835, NONO, PRR19, SERINC3
Column: elife-70779-fig8-data2.xlsx-Raw_enrichment_results-Unnamed_1922
Caption: of the adjusted p-value of each term. See also Figure 8—source data 1 and **Figure 8—source data 2**  Enrichment results of the genes in the consensus module (colored ‘turquoise’)

Genes (89): GNAZ, ADISSP, BORCS8, FHOD3, TCF20, URB1, DHPS, SIRAL2, EPB41L3, KLHL10, TBKBP1, TEF, CDS2, MED16, NHS, JMJD6, REX1BD, AKAP1, SYT5, KATNB1, SMARCA1, TTC39C, MGAT3, MSL1, PPP1R37, ZNF519, TMEM185A, NF2, ENTPD6, TMEM191B, KCNS1, RBBP9, ZNF878, PANK2, SERPIND1, TCEAL1, TMEM38A, RHOT1, CDC25B, NECAB3, MAPT, PROSER3, SEC23B, LRP3, RAB22A, ZNF134, CASK, ERVK3-1, UBL4A, C17orf75, FAM209B, GRIN2D, CRB3, ZNF829, PPP1R12C, MAPRE2, PISD, BEX1, KCTD1, AP5S1, ELFN2, TNFSF9, SHISAL1, BTBD1, MBTPS2, NLRC3, USB1, ABR, NHSL2, ZNF726, RAPGEFL1, TMEM145, RAC3, ADAMTS10, PEG3, NNAT, IL13RA2, DBF4B, P2RX5, PAFAH1B3, SAMD10, MAP7D2, FXR2, KCNK15, FOXK2, SPHK2, CFAP20, PNPLA3, ZNF544
Column: elife-70779-fig8-data2.xlsx-Raw_enrichment_results-Unnamed_1923
Caption: of the adjusted p-value of each term. See also Figure 8—source data 1 and **Figure 8—source data 2**  Enrichment results of the genes in the consensus module (colored ‘turquoise’)

Genes (90): CDH2, NCAN, FBXW9, ZNF317, MEGF8, CAMKK1, CNKSR2, ZNF563, OCRL, CYTH2, ERVK3-1, USB1, BCR, MCOLN1, PYGB, PTCHD1, VSTM2L, RIMS4, LHB, RRP7A, CSDC2, ZNF551, VSTM2B, SLC9A7, SIPA1L3, HSFX1, TCEA2, ZNF585A, ZSCAN22, TM6SF1, MRPL10, ACLY, PSMD11, TMEM59L, TCEAL1, RAB9B, DGCR6, RHBDL3, INO80C, TUBB4A, EDN3, MFSD11, MIEF1, MMP15, TCP10L, SIN3B, SLX4, DUS1L, CRK, KLHL13, WFDC2, KIRREL2, CSNK2A2, MAP1LC3A, CDC25B, DKC1, NUP50, SAMM50, PDCD2L, CABYR, SHBG, SYT5, GTSE1, PPP6R1, ESCO1, SNAP29, TMEM200C, CELF4, CABP7, ANKRD54, RAE1, RAB40B, ADAM11, PRR19, NKPD1, ZNF749, RTL5, R3HDM4, PANK2, CHGB, ARL17A, SEC23B, SLC24A3, WIPF2, UNC119, TSPOAP1, RNF24, RAPGEFL1, PRR14L, RAI2
Column: elife-70779-fig8-data2.xlsx-Raw_enrichment_results-Unnamed_1924
Caption: of the adjusted p-value of each term. See also Figure 8—source data 1 and **Figure 8—source data 2**  Enrichment results of the genes in the consensus module (colored ‘turquoise’)

Genes (88): SULT2B1, ZNF875, ADSL, WIPF2, TMEM145, DPF1, ZNF584, EFTUD2, TNFSF9, OR7D2, ZNF181, AP5S1, CAMSAP3, SYNJ1, PMEPA1, RIT2, EIF3L, NAA20, RNF215, CDKL5, MPP1, PRNP, WDR44, ZNF521, BABAM1, OPRL1, GGT7, PACSIN2, TRMT6, ZSCAN2, XPNPEP2, KISS1R, GINS3, VPREB3, CITED1, ZNF154, GTSE1, DHPS, FASN, CERK, LSM14B, LIN7B, SLC43A2, CRTC1, RTBDN, ZNF772, PTCHD1, DESI1, ZSCAN22, EFNB3, CDK5R1, TRAP1, RNF24, MMP15, YJEFN3, CD99L2, CFAP20, LRFN3, SLC24A3, SLC35D4, BLOC1S3, YWHAB, DEPDC5, MGAT5B, TBCD, BRSK1, B4GALT6, P2RX6, ATP2A3, PIGS, RTL6, ACOT9, TTI1, C17orf75, CDC6, GINS1, ZNF385C, DGCR2, SLC39A6, SP6, CDK16, MTMR4, CNFN, ZCCHC18, NSF, PTPRM, CTSA, C19orf12
Column: elife-70779-fig8-data2.xlsx-Raw_enrichment_results-Unnamed_1925
Caption: of the adjusted p-value of each term. See also Figure 8—source data 1 and **Figure 8—source data 2**  Enrichment results of the genes in the consensus module (colored ‘turquoise’)

Genes (88): CSNK2A2, NUP50, TMEM191C, PABPC1L2B, ZNF30, PGRMC1, PPM1E, UTP14A, MOCOS, PDHA1, TAF4B, CCNE1, QTGAL, POLR2E, ZNF559-ZNF177, RILP, BMP2, CLTCL1, ZNF671, NANP, ZNF584, SLC25A17, GAREM1, PHLDB3, SLC23A2, TBC1D22A, USP11, SLC32A1, IL11, EXOC3L2, SPINT2, LOC102724594, CHD3, ADRA1D, CFAP61, NDRG4, CFAP20, MEGF8, FBXW9, ABHD8, PDK3, MEI1, ALDOC, PRRG3, HOMER3, PSMD11, SS18L1, ZNF132, MAST1, ZNF569, MCOLN1, CSNK1D, UBE2G1, RADX, CILP2, KCNH4, IFNAR1, ZNF335, SLC16A8, RMC1, SEC14L4, PNPO, ACBD4, ASIC2, RAB12, C19orf73, CLEC4G, SYT4, TTLL1, PANK2, ZNF592, TOMM34, ZNF549, ADCY9, RAB9B, RPRML, KRT222, GSS, CERK, ZFY, TK1, ALKBH6, SPHK2, CABIN1, RAB22A, YWHAH, NAA20, CDC6
Column: elife-70779-fig8-data2.xlsx-Raw_enrichment_results-Unnamed_1926
Caption: of the adjusted p-value of each term. See also Figure 8—source data 1 and **Figure 8—source data 2**  Enrichment results of the genes in the consensus module (colored ‘turquoise’)

Genes (87): ARK2N, CLIP3, ZNF324B, ZNF416, ALOX12B, RNF128, TBC1D22A, CNFN, ADORA2A, CATSPERG, RFPL2, TRIM37, ATP6V0A1, ANKRD29, DBP, FOXK2, KPNB1, NFE2L1, ZNF575, CAMSAP3, GOT2, LANCL3, HEXIM1, KRT23, DDA1, CRNKL1, PNMA3, ZNF570, SIRAL2, PRNP, MCAT, FXYD7, CORO7, ZNF41, TSHZ3, SLC35E4, KCNS1, CBARP, SLC12A5, MMP24, TAFA5, SREBF2, PABPC1L2A, PPFIA3, RNF24, CSNK2A2, RPA1, FARSA, PBX4, ZCCHC18, TMEM132E, SUGP2, ALPK3, KRT222, MARK4, TNPO2, SLC25A14, GINS3, CDK5R1, KCTD1, FHOD3, SPNS2, PPP1R16B, TMX4, ADCYAP1, CDS2, UBE2S, RBM11, TMEM184B, ZNF426, UBE2L3, PGS1, L3MBTL2, INSM1, ZNF587B, ASXL3, PRR36, TPX2, SLC5A3, MTCL1, FAM222B, ZNF132, SEPTIN6, SEPTIN5, GNAS, SH3KBP1, HRH3
Column: elife-70779-fig8-data2.xlsx-Raw_enrichment_results-Unnamed_1927
Caption: of the adjusted p-value of each term. See also Figure 8—source data 1 and **Figure 8—source data 2**  Enrichment results of the genes in the consensus module (colored ‘turquoise’)

Genes (89): PNMA6A, ZNF529, EFNA2, HEXIM2, TBKBP1, KRT23, GNB1L, ZNF628, RAB40B, CLEC4G, TMEM255A, CFAP61, ASIC2, ALOXE3, NTRK3, UBE2Z, PWWP3B, LSM14B, DYNLT3, RTN4RL1, CDH22, MYBBP1A, ZNF814, CA11, GTPBP3, XKR7, DNAJA3, TIMP2, ARMC6, ZNF324, CALR, NOL4, ARK2C, DMKN, GINS3, PLCB1, RANGAP1, CHIC1, CDH8, RALBP1, DDX3Y, ZNF793, RTBDN, COASY, ZNF562, ERCC2, SYN1, ARHGAP36, ZIK1, SPAG4, CELF4, TTLL12, KRT17, XRCC1, ZNF324B, KCNE2, GGN, TGFBR3L, ALG12, SACK1D, LPIN2, FLOT2, KCNJ4, ZNF14, CABLES2, SYN3, TBC1D22A, SEPTIN3, TTC39C, YPEL1, ZNF830, NDRG4, CDH2, NAPB, PHLDB3, OSBP2, SCAF1, UPB1, TAFA5, ADRA1D, TRMT6, SYS1, NRIP1, ANKRD27, MAP7D2, SLC23A2, XK, TBC1D8B, SMG8
Column: elife-70779-fig8-data2.xlsx-Raw_enrichment_results-Unnamed_1928
Caption: of the adjusted p-value of each term. See also Figure 8—source data 1 and **Figure 8—source data 2**  Enrichment results of the genes in the consensus module (colored ‘turquoise’)

Genes (89): DRG1, ZNF382, ZNF575, KRT17, BEAN1, LIG3, TOM1, MAPK1, HRH3, PRR36, MLX, CHAF1B, DET1, TM9SF4, AKAIN1, RTL10, CHODL, ZNF630, ACOT8, HES7, IRGQ, ZSCAN1, PRNP, TP53RK, PNMA6F, TAFA5, CANT1, CABYR, ANGPTL6, FOSB, TOP1, MAPRE2, TMEM132E, UPK1A, TBCD, ZNF682, RBM12, SYNDIG1, TSPAN7, ZBTB45, FRMPD3, XIAP, HAP1, MOV10L1, CDS2, TCF20, MAST1, DYNLT3, TDRD12, MRPL10, SNAPC2, UTY, SPRED3, ZNF530, VAPA, RAD23A, NAPB, DPH1, PNPLA5, DHRS13, SLC16A2, ZNF540, PHOSPHO1, GDPD1, RADX, PRMT1, PWWP3A, LRRN4, CCDC106, FUT1, ALOX15, EIF1AX, ZC3H7B, LAMP5, ZNF324, STK26, NDRG4, GID8, CDIP1, UNC13A, FMNL1, ARK2N, GOT2, B4GALT6, JOSD1, SGSM1, ST8SIA5, ALG12, SLC25A42
Column: elife-70779-fig8-data2.xlsx-Raw_enrichment_results-Unnamed_1929
Caption: of the adjusted p-value of each term. See also Figure 8—source data 1 and **Figure 8—source data 2**  Enrichment results of the genes in the consensus module (colored ‘turquoise’)

Genes (90): PRPS1, HS6ST2, TANGO2, GAREM1, NLGN4Y, HAP1, CHGB, SLC23A2, KIF3B, FAAP24, SYNDIG1, SULF2, EIF4ENIF1, DCAF12L2, TGFBR3L, CABLES2, BORCS8, ZCCHC3, FARSA, RPS6KA3, DNAL4, ACLY, RTN2, SGSM2, KLHL10, APC2, PHF20, MESP1, YPEL2, PPM1F, PNPO, NCAM2, CASK, NEXMIF, NACC1, ZSCAN18, ANKEF1, PTPRT, RBFOX3, XRCC1, RYR1, INO80C, ARVCF, HDHD2, SIM2, MAP1S, CPT1C, EPN1, VAMP2, PROSER3, CMTM1, RASD2, SIPA1L3, ZNF134, ZNF66, PNPLA3, RAD51D, GLTPD2, PANX2, PORCN, ICAM5, GOT2, ATP2B3, RETREG3, MGRN1, EPB41L3, ZNF521, ZBTB45, LIG3, RNF128, APMAP, SEZ6, TULP2, GRK3, CTXN1, MAP3K14, ALG12, MOV10L1, KCNN4, NAPG, CHRNA4, DESI1, BEAN1, ARK2C, NXPH3, BMP2, ADCYAP1, ZSWIM3, ZNF567, RRP7A
Column: elife-70779-fig8-data2.xlsx-Raw_enrichment_results-Unnamed_1930
Caption: of the adjusted p-value of each term. See also Figure 8—source data 1 and **Figure 8—source data 2**  Enrichment results of the genes in the consensus module (colored ‘turquoise’)

Genes (87): PACSIN2, AP2A1, TANGO2, SPOP, RTN4R, TMX4, CTSA, DPF1, IER2, MINK1, NPTXR, CAPN12, ZGLP1, ZNF329, ELAVL1, ZCCHC3, NPHS1, ACSL4, DHX40, ZNF280B, HLCS, PISD, CBX8, LPIN2, MOV10L1, CTIF, EPB41L1, HAPLN4, GIT1, TMEM200C, SNAPC2, PNCK, SRSF6, NLE1, TUBG1, CALR, IRGQ, MNT, LHB, OPA3, ACLY, NFE2L1, ZNF385C, LYPD5, ST8SIA5, ENTPD6, CNKSR2, RAD51D, SLC39A6, CRHR1, FOXRED2, MESP2, ZNF829, DENND6B, CDH8, SMARCA1, SNAP25, ZNF430, CMTM1, GPATCH1, SAMM50, SEZ6L, GLYR1, GNAL, CMTM4, MEI1, KCNB1, GID8, TRMT6, NRSN2, CDS2, PLK5, PFAS, APP, TBC1D25, KRABD4, MAGEE1, C20orf203, GPC3, TBC1D8B, INSL3, APMAP, ASXL3, TAF4B, ZSCAN5B, EEF1A2, ZNF154
Column: elife-70779-fig8-data2.xlsx-Raw_enrichment_results-Unnamed_1931
Caption: of the adjusted p-value of each term. See also Figure 8—source data 1 and **Figure 8—source data 2**  Enrichment results of the genes in the consensus module (colored ‘turquoise’)

Genes (90): PAFAH1B1, NRSN2, RAD23A, RTN4R, RTL9, YJEFN3, CACNA1A, ZNF222, ADAMTS5, STMN3, DLGAP1, TSC22D3, PYGB, SLC9A7, LRRN4, SLC6A4, DLGAP4, NAGPA, BMP2, TRIB3, CHMP1B, LIN7B, ZNF582, AP2B1, MOCOS, UBE2Z, OCRL, KCNH4, DYRK1A, WDR88, CBX4, ZSCAN5A, CA7, SBF1, PTPRM, PPP6R2, PANX2, WDR13, TRMT6, RANGRF, GDPGP1, ZNF74, ADAMTS10, CMTM4, MYO5B, ZNF875, SPPL2C, QPCTL, PARVB, CTXN1, C17orf107, KCNN1, DNMT3B, ZNF223, PRR14L, ZNF335, PLCB1, ZNF544, NOL4, TUBG2, RAP1GAP2, CBX6, PDZD4, CLTC, SREBF2, ZNF385C, NLE1, CACNG2, REXO1, KAT7, ZNF671, HNRNPL, ATF5, KCTD1, ZNF714, RSPH14, ATRX, HDHD2, HPRT1, BEAN1, TOX2, ASPHD2, KLHL34, ISM1, CHRNA4, KIRREL2, SPINT2, TTLL1, FDX2, B4GALT5
Column: elife-70779-fig8-data2.xlsx-Raw_enrichment_results-Unnamed_1932
Caption: of the adjusted p-value of each term. See also Figure 8—source data 1 and **Figure 8—source data 2**  Enrichment results of the genes in the consensus module (colored ‘turquoise’)

Genes (90): ZSCAN22, NDEL1, FHOD3, HPS4, C19orf73, CILP2, NACC1, MBTPS2, MAPRE2, LRP3, ALKBH6, RINL, PHOSPHO1, ZNF667, SBF1, CDH22, ZNF587B, GDAP1L1, MOSPD1, ZNF223, DEPDC5, RRAD, AP2B1, MAPK8IP2, SAMD10, PAK3, HEMK2, CSNK2A1, NUP50, TASP1, NDRG3, ZNF493, PAK5, ZNF569, MPPE1, ZNF74, KCNQ2, LRRC37A, CBX7, OR7D2, PVALB, CDK16, TMX4, PIK3R2, TBC1D16, CCR10, GINS1, PDE4A, DMWD, CA7, P2RX5, MCTS2, ZNF473, CTIF, CAMTA2, MBD1, XPNPEP2, TRIB3, MCAT, RAP1GAP2, BMP2, PVR, NF1, PCSK1N, CATSPERG, GNAZ, ITGA3, KLF16, SLC37A1, CDH2, DENND6B, CMTM1, DNASE1L1, NECAB3, RAB12, PTRH2, KCNH4, ATP6V0A1, RRP7A, SCARF2, SRXN1, RASL10B, ALG1, PGK1, ZNF582, ELAVL1, ZNF774, EPB41L3, SPATA2, ZSWIM4
Column: elife-70779-fig8-data2.xlsx-Raw_enrichment_results-Unnamed_1933
Caption: of the adjusted p-value of each term. See also Figure 8—source data 1 and **Figure 8—source data 2**  Enrichment results of the genes in the consensus module (colored ‘turquoise’)

Genes (90): GGNBP2, PDE4C, GGN, BCR, MAPK8IP2, ZFP3, KCNC3, NANP, RRAD, ATP6AP1, RASL10B, UNC45A, ZNF570, CDKN2D, KLHL22, ATP6V0A1, METTL22, ZNF667, LRRC37A2, B4GALT6, MACROD2, OPRL1, RPS6KA6, ACOT9, CSNK1G2, KCTD17, SCARF2, CMTM4, CELF4, CNTNAP1, EEF1A2, PPP6R2, IER2, TP53RK, COASY, PLCB1, CES3, P2RX5, MYPOP, ADAMTS10, USP11, RWDD2B, TTLL12, ZNF235, SHANK3, FBXO27, PKNOX1, SLC25A14, TRPC5, MAP1LC3A, ZNF208, SLC35A2, GPI, SYNGR1, SGSH, BCAS4, FITM2, SLC17A7, MN1, ZNF584, SNAP25, PALM3, IL13RA2, ZFP28, NXPH3, ZNF559-ZNF177, CA4, CSNK2A1, TOMM40, RTL8B, CAMKK1, PDK2, PACSIN2, AFG3L2, DSN1, SKA1, YWHAH, INO80C, CLIP3, LRRC37B, SCRT2, TMX4, RALBP1, ZSCAN1, GTSE1, XKR7, DYM, PBX4, MYH10, ARHGAP28
Column: elife-70779-fig8-data2.xlsx-Raw_enrichment_results-Unnamed_1934
Caption: of the adjusted p-value of each term. See also Figure 8—source data 1 and **Figure 8—source data 2**  Enrichment results of the genes in the consensus module (colored ‘turquoise’)

Genes (90): KLHL13, LIPG, TAFA5, PDK3, PI4KA, HUNK, KLHL22, ZNF233, MLX, ZNF41, PTPRM, CACNA1A, SPOP, PRKACA, MCAT, APPBP2, COASY, LAMP5, ZNF14, ISM1, MGAT3, ARHGAP36, ZNF540, SSBP4, SRXN1, DCC, U2AF1, MCTS2, SULF2, SPRED3, CES3, DHRS11, CA7, ZNF529, MPPED1, ATP2A3, GAS7, PIM2, RFPL2, ZNF132, HTR2C, TM9SF4, ZNF562, ABAT, SBF1, NOVA2, VAPA, ZFP28, CEP76, TTPAL, PDCD2L, HDX, ZSCAN18, LOC102724200, ARL17A, FAM110A, BLCAP, SAMD14, CES4A, SHANK3, SCAF1, SLC26A11, GAREM1, ZNF317, BFSP1, PITPNB, CLPTM1, VPREB3, RHOT1, PLCB1, DNAJC5, ZNF91, BTBD2, SLC39A6, CAMKK1, RCCD1, GGT7, ZNF470, ARK2N, CARM1, GGNBP2, GDI1, ADNP, SSTR3, BECN1, RTL8C, LRRC4B, LRFN1, PLCXD1, NUP88
Column: elife-70779-fig8-data2.xlsx-Raw_enrichment_results-Unnamed_1935
Caption: of the adjusted p-value of each term. See also Figure 8—source data 1 and **Figure 8—source data 2**  Enrichment results of the genes in the consensus module (colored ‘turquoise’)

Genes (90): RSPO4, LAMP5, MYO5B, MBD2, ZCCHC12, ZNF675, PTGES3L, SMIM17, MPP1, RPAIN, PRMT1, TPX2, URB1, RHBDL3, ZNF682, MLX, CABIN1, DHRS11, RETREG3, TAB3, SNAP25, ZSWIM4, KIF3B, PAK5, SMIM10L2B, ZNF711, RYR1, LOC102724594, TMEM186, SULT4A1, SERINC3, STK26, ADGRL1, UBE2G1, SCO1, ZNF329, NAPG, FAM117A, ASXL3, MOCS3, ZNF181, ZNF382, ASMTL, SLC9A5, NDUFAF5, MIEF1, RRAD, PPP1R9B, PIN1, SYT3, NSF, P2RX6, KCNB1, OTUD5, XBP1, NNAT, SNAP29, ZNF512B, PRC1, MRM1, RAB12, KAT14, SIPA1L3, KLHL13, ARK2C, ALG12, ACR, ELFN2, ZNF324B, MAPK8IP2, RRP1B, ZNF470, GSS, SEH1L, ATP2A3, SYN1, ZNF559-ZNF177, TIMM50, GEMIN7, TMEM59L, ZNF285, IGFL4, CES4A, SYN3, ENDOV, BCAS3, SCRT2, AP3D1, YIPF2, MOCOS
Column: elife-70779-fig8-data2.xlsx-Raw_enrichment_results-Unnamed_1936
Caption: of the adjusted p-value of each term. See also Figure 8—source data 1 and **Figure 8—source data 2**  Enrichment results of the genes in the consensus module (colored ‘turquoise’)

Paper: PMC9005191 (part 136 of 167)
